Paper: PMC7109412
Source: Rummagene, which extracts columns of genes from supplementary tables. Genes are given as human symbols even where the study used another organism, and not in the table's order.

Column: main.nxml--Gene_Symbol
Genes (19): ATP6V1G3, DCDC2, ECSCR, EVI2A, FPR1, HSD11B1, KRT15, MAOA, MAP3K7CL, MMP1, MPP4, NRCAM, PDK4, PLA2G4A, PTPRC, SAMD3, SULT1E1, UBE2QL1, ZBTB16

Column: mmc3.docx-0-Supplemental_Table_S5_Differentially_expressed_lncRNA_nearby_mRNA_pairs_3
Genes (121): ABCC6, AKAP12, ANKRD18A, ANKRD30A, ANKRD30B, AP1S3, AP3B2, APBA1, ASTN2, ATP8B1, BTG1, C10orf67, C6orf132, C8orf44-SGK3, CACNG4, CC2D2A, CCBE1, CD24, CD44, CMIP, COL21A1, CPEB1, CRPPA, DENND2B, DNAH10, EGFL8, EGFR, ENAH, ENG, ERRFI1, EXPH5, FAM107A, FAR2, FDPS, FN1, FOXN2, GALNT7, GATA6, GFRA1, GOLGA8A, GOLGA8B, GRPR, HAND2, HIF1A, HOMER3, HOXB5, HOXC6, HS3ST3B1, IL1R1, INSIG1, ITGA2, KANK1, KCNE1, KIF26B, KIRREL1, L3MBTL4, LAMB1, LIMD2, LRMDA, LRRC4B, LYLDT1, LYPD1, MAMDC2, MOCOS, MOXD1, MTCL1, MXD3, MYB, N4BP2L1, NEDD4L, NEFL, NEURL3, NFE2L3, NR1D2, PARD3B, PARP14, PDE1C, PDE7B, PDK4, PDZD2, PIK3IP1, PLCL2, PLCXD2, PLXNA2, POU6F1, PRKG1, PSMB8, PSMB9, PTGS2, PTPN21, PTPRC, PTPRE, PXDC1, RAB3IP, RAPGEF3, RERG, SEC14L2, SERPINE1, SERTAD4, SIPA1L3, SLC27A6, SLC44A1, SLIT2, SMURF2, SNTB1, SORL1, ST3GAL1, TCF4, TES, TGFB2, THSD7A, TIPARP, TIPE3, TMEM154, TMEM44, TRHDE, TXNRD1, UNC5C, WNT5A, ZBED3, ZBTB18
